Paper: PMC12373846
Gene lists read by software from the paper's tables and supplementary files (Rummagene). Names were converted to human gene symbols, whatever the organism studied; row order is not kept.

Column: 41392_2025_2366_MOESM1_ESM.docx-6-DiscoveRx_Gene_Symbol
Genes (23): ACVR1B, AKT1, AKT2, ALK, AURKA, AURKB, AXL, BMPR2, BRAF, BTK, CDK2, CDK3, CDK7, CDK9, CHEK1, COQ8A, CSF1R, CSNK1D, CSNK1G2, DCLK1, DYRK1B, EGFR, EPHA2

Column: 41392_2025_2366_MOESM1_ESM.docx-6-Entrez_Gene_Symbol
Genes (25): ABL1, ACVR1B, AKT1, AKT2, ALK, AURKA, AURKB, AXL, BMPR2, BRAF, BTK, CDK19, CDK2, CDK3, CDK7, CDK9, CHEK1, COQ8A, CSF1R, CSNK1D, CSNK1G2, DCLK1, DYRK1B, EGFR, EPHA2

Column: 41392_2025_2366_MOESM1_ESM.docx-7-DiscoveRx_Gene_Symbol
Genes (29): CHUK, ERBB2, ERBB4, FGFR2, FGFR3, FLT3, GSK3B, IGF1R, IKBKB, INSR, KIT, MAP2K1, MAP2K2, MAP3K4, MAP3K9, MAPK10, MAPK3, MAPK8, MAPK9, MAPKAPK2, MARK3, MET, MKNK1, MKNK2, PAK1, PAK2, PAK4, PTK2, STK11

Column: 41392_2025_2366_MOESM1_ESM.docx-7-Entrez_Gene_Symbol
Genes (33): CHUK, ERBB2, ERBB4, FGFR2, FGFR3, FLT3, GSK3B, IGF1R, IKBKB, INSR, JAK2, JAK3, KIT, MAP2K1, MAP2K2, MAP3K4, MAP3K9, MAPK10, MAPK11, MAPK14, MAPK3, MAPK8, MAPK9, MAPKAPK2, MARK3, MET, MKNK1, MKNK2, PAK1, PAK2, PAK4, PTK2, STK11

Column: 41392_2025_2366_MOESM1_ESM.docx-8-DiscoveRx_Gene_Symbol
Genes (29): CDK16, KDR, NTRK1, NUAK2, PDGFRA, PDGFRB, PDPK1, PIK3C2B, PIK3CA, PIK3CG, PIM1, PIM2, PIM3, PLK1, PLK3, PLK4, PRKCE, RAF1, RET, RIOK2, ROCK2, SRC, SRPK3, STK32C, TEK, TGFBR1, TSSK1B, ULK2, ZAP70

Column: 41392_2025_2366_MOESM1_ESM.docx-8-Entrez_Gene_Symbol
Genes (32): CDK16, KDR, NTRK1, NUAK2, PDGFRA, PDGFRB, PDPK1, PIK3C2B, PIK3CA, PIK3CG, PIM1, PIM2, PIM3, PLK1, PLK3, PLK4, PRKACA, PRKCE, RAF1, RET, RIOK2, ROCK2, RPS6KA3, SRC, SRPK3, STK32C, TEK, TGFBR1, TSSK1B, TYK2, ULK2, ZAP70
